Paper: PMC6732627
Gene lists read by software from the paper's tables and supplementary files (Rummagene). Names were converted to human gene symbols, whatever the organism studied; row order is not kept.

Column: ECAM2019-9581327.nxml--Genes
Caption: Master Mix (Applied Biosystems), according to the manufacturer's instructions; primers are as shown in **Table 1**  List of primer sequences for real-time PCRForwardANGPTL2CCND1E2F1PCNACASP3CASP8CASP9BCL2TNFGAPDH
Genes (10): CASP8 ANGPTL2 CCND1 CASP3 TNF CASP9 GAPDH E2F1 BCL2 PCNA
